Paper: PMC4502055
Gene lists read by software from the paper's tables and supplementary files (Rummagene). Names were converted to human gene symbols, whatever the organism studied; row order is not kept.

Column: mv-v21-749.pdf-2-Unnamed_0
Genes (21): TRPA1 TRPC1 TRPC3 TRPC4 TRPC5 TRPC6 TRPC7 TRPM1 TRPM2 TRPM3 TRPM4 TRPM5 TRPM6 TRPM7 TRPM8 TRPV1 TRPV2 TRPV3 TRPV4 TRPV5 TRPV6
